Paper: PMC8489061
Gene lists read by software from the paper's tables and supplementary files (Rummagene). Names were converted to human gene symbols, whatever the organism studied; row order is not kept.

Column: 12859_2021_4405_MOESM3_ESM.xlsx-C_TRRUST2-Node
Caption: detected 7202 occurrences of Type-I topology and 5504 occurrences of Type-II topology (Additional file **3**)  Additional file 3. Table S1: Number of high-feedback topologies containing each node in the (a) T cell, (b) EMT, and (c) TRRUST2 strongly connected components, limiting cycles to 5 nodes and topologies to 10 nodes
Genes (164): APC, APEX1, AR, ATF2, ATF3, ATF4, ATF5, ATM, BCL3, BCL6, BRCA1, CDX2, CEBPA, CEBPE, CIITA, CREB1, CREBBP, CREM, CTCF, CTNNB1, DACH1, DDIT3, DLX5, DNMT1, DR1, E2F1, E2F6, E2F7, EGR1, ELF4, ENO1, EP300, ESR1, ESRRG, ETS1, ETV3, ETV4, EZH2, FLI1, FOS, FOXM1, FOXO1, FOXO3, FOXP3, FUS, GATA1, GATA2, GATA3, GATA4, HDAC1, HDAC2, HDAC4, HDAC7, HDAC9, HES1, HEY1, HIC1, HIF1A, HIPK2, HMGA1, HNF4A, HOXA10, HOXA9, HOXB13, ID2, ID4, IFI16, ING1, ING4, IRF1, IRF3, IRF4, IRF7, IRF8, IRF9, JUN, KAT5, KLF12, KLF2, KLF4, LMO2, LYL1, MBD2, MEF2A, MEF2C, MEF2D, MITF, MTA1, MXI1, MYB, MYBL2, MYC, MYCN, NAB2, NANOG, NCOR1, NF1, NFATC1, NFKB1, NKX3-1, NR0B1, NR0B2, NR1H4, NR1I2, NR2F1, NR3C1, NR4A1, NR5A1, PARP1, PAX2, PAX5, PAX6, PGR, PML, POU1F1, POU5F1, PPARG, PRDM1, PROX1, PTTG1, PURA, RAD51, RB1, RBL1, RBL2, RELA, REST, RUNX1, RUNX2, RUNX3, SALL4, SIRT1, SMAD3, SMAD7, SNAI1, SNAI2, SOX9, SP1, SP3, SPI1, SREBF1, SRSF1, SRY, STAT1, STAT2, STAT3, STAT4, STAT6, TBP, TCF4, TFAP2A, TFDP1, TNFAIP3, TP53, TP63, TRIB3, TWIST1, UHRF1, VDR, WT1, XBP1, YBX1, YY1, ZEB1
